Paper: PMC6070777
Source: Rummagene, which extracts columns of genes from supplementary tables. Genes are given as human symbols even where the study used another organism, and not in the table's order.

Column: genes-09-00358-s001.xlsx-Sheet1-introgression_refused_by_more_recent_studies_or_not_confirmed
Caption: Click here for additional data file
Genes (223): CLEC4G TDRD12 IL17A FCGR2A IRF6 GRIN2B OAS2 AVP NOXA1 GRK5 OR10C1 STAT2 PTCHD3 MGP TCF25 PPP3R1 SLCO1B1 ADAMTS18 HSP90B1 IL17F CLEC3A PAX3 JAK3 AQP3 MMP12 CD80 MC1R DIP2C EXOC2 OR2H1 SULT2A1 GJA1 IL18 TRIML1 KRT1 SGCD KCNH1 OR12D2 SLC16A10 CSMD1 BCL2A1 ERBB3 CEP72 NUAK2 NLRC5 OAS3 GOLGA6L4 FAM114A1 DUSP16 MUC7 MAB21L2 IPO7 CLCN2 TNK1 BNC2 PTGIS DDX21 KCNT2 CEP89 BIRC5 ENAM BDKRB2 EGF POLR2E SYK BRWD1 BCL11B IFITM1 SRMS MTMR3 CLEC11A DDX60L TRIM32 PRTN3 ITPR2 IFITM2 SMAD6 SYT14 IFNA2 UBE2E2 CUTA GPR26 KRAS ZNF536 TPPP NXN DDTL KCTD12 APAF1 PRKRA CDKN2A NME7 TOM1 PDE4D YIPF1 NTRK2 CD209 VDR ALPP KAT2B OAF OR12D3 DNAJC13 PRKCH APLNR LY75 EYA4 DMP1 NRIP1 ATF3 CAMKK2 TLR1 SLAMF8 CLEC2L ART1 CYP2C8 EXOC6 IFNA1 SIRT1 CD22 IFNA8 PTK6 INTS12 SHPRH SPINK5 DDC PHF1 EGLN1 RPH3A RABEP2 MAPK1 PLA2R1 REG3G TRIM62 TNFRSF13B TRIM29 MCPH1 GSTCD IFITM3 ESYT1 HBB EPAS1 KLK3 SLIT3 TUBB3 BTN3A3 CD302 IFIT5 TRIB3 POU2F3 NLRP6 PRKCQ MAP3K1 EPRS1 ACTR2 CARMIL1 TP73 MT2A ASB1 OR14J1 TLR10 ERAP1 CHPT1 MAVS CAMK2D STARD3 CYP2C9 ADAMTSL3 IFNE TRIM71 OR5V1 SLC60A2 MAP1LC3C MYC TLR2 ARRB2 ITPR3 SYNGAP1 PPARGC1B LIMK2 PTHLH OR11A1 AMBN TMEM123 MMP7 CXCL16 IFNGR1 NFKBIE GYPC PRF1 HSP90AB1 FOS TBR1 RUNX2 CFAP299 WWOX TLR6 IRF2 AMTN KNSTRN ELANE CFI ADGRB3 CCR4 SOS1 SLC15A4 ACOT4 ACAP1 WDR5 TNFSF9 SGSM3 ZNF365 IGF1 SLC24A4 CTSH SPIRE2 REV3L FANCA BCL3 FCGR2B TXN CEMP1 PRKCG
